Paper: PMC7178837
Source: Rummagene, which extracts columns of genes from supplementary tables. Genes are given as human symbols even where the study used another organism, and not in the table's order.

Column: 978-0-85729-923-9_Chapter_11.nxml--Gene
Caption: for ALI are in many cases the same as those examined in sepsis (Table **11.2**)  Genetic association in studies of acute lung injurySP-BMBLTLR4PBEFMIFTNF-αIL-6NRF2NFκBIAIL-10ACEMLCK
Genes (8): ACE, IL10, IL6, MBL2, MIF, NAMPT, SFTPB, TLR4
